Paper: PMC10702090
Gene lists read by software from the paper's tables and supplementary files (Rummagene). Names were converted to human gene symbols, whatever the organism studied; row order is not kept.

Column: 12864_2023_9857_MOESM6_ESM.docx-4-Gene
Caption: In total, 93.7**1**  Additional file 6: Table S1. The sequencing data based on Illumina platform in the Temminck’s tragopan. Table S2. Repeat sequences in the Temminck’s tragopan. Table S3. The main terms in three GO categories corresponding to Fig. 2a and Fig. S4. Table S4. Identified pathways and genes related with plumage color and feather development, immune response, and energy metabolism in PSGs in the Temminck’s tragopan. Table S5. 39 genes enriched in the MAPK signaling pathway (ko04010) in PSGs in the Temminck’s tragopan. Table S6. 12 sampled Galliformes species used for comparative genomic analyses
Genes (37): ATF2 BRAF CACNA1C CACNA1E CACNA1G CACNA1I CACNA1S CHUK CRK DUSP3 DUSP5 EGFR FGF1 FGF20 IL1RN MAP3K1 MAP3K6 MAP4K4 MAPK1 MAPK14 MAPK8IP3 MAPKAPK2 MAPT MKNK2 NFKB2 PDGFRA PLA2G4A PLA2G4F PPM1A PPP3CA PTPRR RAPGEF2 RASGRF2 RASGRP1 RRAS2 TGFBR1 TRAF2

Column: 12864_2023_Article_9857.nxml--Gene
Caption: The contents related to plumage color and feather development were identified, including melanocyte differentiation (GO:00303**1**)  Candidate genes associated with plumage coloration in PSGs in the Temminck’s tragopanPDGFRASLC6A6CHCHD6RPN1PSMD6BTKCnot6lSMAD6MAPKAPK2PBRM1TTBK2SLC45A2
Genes (11): BTK CHCHD6 MAPKAPK2 PBRM1 PDGFRA PSMD6 RPN1 SLC45A2 SLC6A6 SMAD6 TTBK2
